Paper: PMC9593237
Gene lists read by software from the paper's tables and supplementary files (Rummagene). Names were converted to human gene symbols, whatever the organism studied; row order is not kept.

Column: Table_2.xlsx-Sheet1-Glucose
Caption: was correlated with 10 DMRs and sphingomyelin was correlated to a single DMR ( **Supplementary Table 2**)  Data integration correlation values. The table contains the correlation values obtained from the DMR and five metabolites integration. The green colored values show the negative correlation and red values show the positive correlation  Click here for additional data file
Genes (29): ARHGAP1 USB1 RNPEPL1 C1QTNF9 SEMA6B EEF1AKMT1 CRACR2B TCIRG1 FRG2 ARSA SORBS3 ECSIT OR8H1 POLR2L MRPL54 MCRIP1 CSRNP2 COL20A1 ARHGAP45 FFAR1 C8G NT5C1B EMILIN3 USF2 ESRP2 EPN3 PCDHA1 SFN RPS6KB2

Column: Table_2.xlsx-Sheet1-Leucine
Genes (7): RNPEPL1 TCIRG1 C8G FFAR1 ARSA CRACR2B USF2

Column: Table_2.xlsx-Sheet1-palmitoylcholine
Genes (10): ARHGAP45 ARSA POLR2L COL20A1 OR8H1 EEF1AKMT1 FRG2 RPS6KB2 ECSIT EPN3

Column: Table_2.xlsx-Sheet1-gamma_glutamylisoleucine
Genes (30): ARSA EMILIN3 RNPEPL1 RPS6KB2 PCDHA1 SEMA6B ESRP2 C8G USF2 EPN3 POLR2L ARHGAP1 EEF1AKMT1 SORBS3 FRG2 C6orf62 SFN CHD8 TCIRG1 USB1 FFAR1 MRPL54 C1QTNF9 MCRIP1 NT5C1B ARHGAP45 ECSIT CRACR2B COL20A1 CSRNP2
